Paper: PMC7123371
Gene lists read by software from the paper's tables and supplementary files (Rummagene). Names were converted to human gene symbols, whatever the organism studied; row order is not kept.

Column: 978-3-319-89315-0_Chapter_5.nxml--Type
Caption: degrees of saturation and for FA derivatives such as OEA and oxidized FAs (Table **5.46**)  Fatty acid receptors (Source: [1071]; HODE hydroxyoctadecadienoic acid, LPC lysophosphatidylcholine)FFAR1FFAR2FFAR3GPR84GPR119GPR120GPR132
Genes (7): FFAR3 FFAR2 GPR132 FFAR4 GPR84 GPR119 FFAR1

Column: 978-3-319-89315-0_Chapter_5.nxml--CTRP
Genes (6): C1QL4 ERFE C1QL3 C1QTNF12 C1QTNF9 C1QTNF7

Column: 978-3-319-89315-0_Chapter_5.nxml--Subtype
Genes (9): PMP2 FABP6 FABP3 FABP4 FABP5 FABP1 FABP7 FABP9 FABP2
